Gene lists read by software from the paper's tables and supplementary files (Rummagene). Names were converted to human gene symbols, whatever the organism studied; row order is not kept.

Genes (6): BAG6 C6orf47 CLIC1 GPANK1 MSH5 PRB3
Column: 41598_2025_Article_18797.nxml-Table_3-Genotype; 41598_2025_Article_18797.nxml-Table_5-No

Paper: PMC12432234
